Paper: PMC4322369
Source: Rummagene, which extracts columns of genes from supplementary tables. Genes are given as human symbols even where the study used another organism, and not in the table's order.

Column: srep08344-s1.doc-1-Gene_Product
Caption: Supplementary InformationFigure S1. S2. S3. S4. S5. S6. S7. S8. S9. Table S1. S2. S3
Genes (9): RAX, NEFH, SNCG, POU4F2, MAPT, PAX6, CRX, NEFL, ISL1
